Paper: PMC4468818
Source: Rummagene, which extracts columns of genes from supplementary tables. Genes are given as human symbols even where the study used another organism, and not in the table's order.

Column: srep11355.nxml--AUC_ROC_data_regarding_inflammatory_mediators_and_Gram-positive_bacteraemia; srep11355.nxml--Mediator
Caption: variables are all fairly good predictors of outcome in our patient population (Fig. 6; **Table 7**)  Area under the ROC curve for individual cytokine measurements and lethal outcomeTNF-alphaIL-8IL-12IFN-gammaIL-1raIL-4IL-10TGF-beta1
Genes (6): IFNG IL10 IL1RN IL4 TGFB1 TNF
